Source: Rummagene, which extracts columns of genes from supplementary tables. Genes are given as human symbols even where the study used another organism, and not in the table's order.

Genes (5): DMP1, DSPP, GAPDH, IBSP, IL6
Column: jfb-13-00106.nxml--Target_Gene
Caption: Indianapolis, IN, USA with 0.5 μL cDNA and 200 nM specific primers (listed in **Table 1**)  Primers used for quantitative PCRGAPDHALPDMP1DSPPBSPTNF-αIL-1βIL-6IL-8

Paper: PMC9397017
